Source: Rummagene, which extracts columns of genes from supplementary tables. Genes are given as human symbols even where the study used another organism, and not in the table's order.

Genes (758): AARD, ABCA1, ABHD14B, ABHD3, ABHD4, ABLIM3, ACACB, ACAP3, ACER2, ACKR3, ACOX3, ACSM5, ACTBL2, ACTG1, ADAMTS1, ADAMTS20, ADAMTS6, ADAMTSL2, ADGRB2, ADGRL1, ADRA1A, AGO3, AGT, AK1, AK4, AK5, ALDH1L2, ALKBH3, ALPK2, ALS2CL, AMER2, AMIGO2, AMOT, ANAPC5, ANGEL1, ANGEL2, ANGPTL4, ANKZF1, AP4E1, APAF1, APOD, AQP4, AQP6, ARAP2, ARHGAP31, ARHGEF40, ASL, ASPN, ATOH8, ATOSA, ATP11B, ATP13A4, ATP2A2, ATP2A3, ATP6V0E1, ATP6V1B1, ATRAID, ATRNL1, AZIN2, BAG3, BAIAP2, BBOX1, BBS2, BCL6, BCL7C, BFSP2, BHLHA9, BMP8A, BNIPL, BPHL, BTBD17, C11orf87, C16orf96, C17orf58, C2CD4C, C2CD5, C3orf18, C9orf43, CA2, CA7, CA8, CA9, CACNA1E, CACNA1I, CACNA1S, CACNG5, CACYBP, CADM1, CADM4, CALR, CAMKV, CANX, CARF, CAV1, CBX5, CC2D2A, CCDC117, CCDC191, CCDC28B, CCDC3, CCDC62, CCDC63, CCDC82, CCDC92, CCDC9B, CCK, CCKBR, CCL21, CCPG1, CD164L2, CD70, CDC20, CDC42EP1, CDC7, CDH13, CDH3, CDKN1A, CELF4, CEMIP, CFAP100, CFP, CHD9, CHID1, CHKA, CHORDC1, CHTF18, CIAPIN1, CIB1, CIMAP1B, CIRBP, CLIC4, CLSTN3, CLYBL, CMTM5, CNIH2, CNIH3, CNN3, CNNM3, COL11A2, COL16A1, COL18A1, COL5A3, COL6A3, COL9A2, COL9A3, COMMD3, COQ10B, COQ8A, COTL1, CPNE4, CPNE9, CREB3L1, CRELD1, CRELD2, CROCC, CRTAM, CRYAB, CRYZ, CSMD1, CSPG5, CTNNA3, CTPS2, CTTNBP2, CXCL12, CYB5B, CYP4F12, CYP4F8, CYP51A1, CYS1, CYTH1, D2HGDH, DACT1, DAG1, DAP, DCLK3, DCLRE1A, DDB2, DDIT3, DENND11, DERL3, DGCR8, DGKH, DHX35, DIO2, DMD, DNAJA1, DNAJA4, DNAJC19, DNAJC3, DNASE1L1, DNMT3B, DOC2B, DOCK1, DOCK10, DPP10, DPY19L1, DPY19L3, DRP2, DSPP, DUSP7, DYSF, E2F1, EBP, EDEM1, EDEM2, EDN3, EDNRB, EEIG1, EFCAB7, EGR1, EGR4, ELK4, ELN, ELOVL2, EMCN, EMID1, EMILIN3, EMP2, ENDOD1, ENPP1, ENPP2, EPB41L2, EPHA5, EPS15, EPS8, ERCC6L2, ERLIN1, ERRFI1, ESRRB, ETFRF1, ETNPPL, ETS1, EXOC1, F3, FAAP20, FABP7, FADS1, FADS2, FAM107A, FAM163B, FAM174C, FBLN5, FBXW11, FGF1, FGF11, FGF7, FHOD3, FKBP4, FKBP5, FLT3LG, FMO2, FOS, FOSB, FOSL2, FRAT1, FTH1, FZD1, GABRA2, GABRA4, GAL3ST3, GALNT10, GAPDHS, GAREM2, GARIN5A, GASK1B, GATD1, GATM, GBP5, GBP6, GDF11, GFM2, GFOD1, GGACT, GIMAP6, GJA1, GLI1, GLRA2, GMPPA, GNA12, GNB4, GNG12, GNG3, GNG7, GNL1, GPCPD1, GPR101, GPR17, GPR26, GPR37, GPR37L1, GPR4, GPR63, GPX3, GRIA1, GRIA4, GRID2, GRIN2A, GRIN2B, GSAP, GSS, GSTM5, GUF1, H1-0, H2BC5, HACL2, HAPLN2, HAUS1, HAUS4, HBEGF, HCN1, HCN2, HDAC10, HDC, HDDC3, HEMK1, HEPH, HHIP, HINFP, HINT2, HIVEP2, HJURP, HK2, HMGCS1, HMGCS2, HOGA1, HOPX, HPGD, HR, HS6ST3, HSP90AA1, HSP90AB1, HSP90B1, HSPA4L, HSPA5, HSPA8, HSPD1, HSPG2, HSPH1, HUNK, HYOU1, IDI1, IDUA, IGDCC4, IGFBP3, IGFBP5, IGSF9B, IL18BP, IL20RB, IL33, INCA1, INSYN2A, INVS, IPCEF1, IRF2BP2, ITGA6, ITGAM, ITGB3, ITGB8, ITIH3, ITM2A, ITPKA, ITPR1, IVD, IZUMO4, JAM2, JAML, JCAD, KASH5, KAZALD1, KCNA6, KCNB1, KCNB2, KCNE5, KCNJ16, KCTD12, KCTD2, KIAA1217, KIAA1549, KITLG, KIZ, KLC4, KLF10, KLF6, KLHL21, KLHL34, KLHL4, KLHL5, KLK6, KPNA2, KXD1, L3HYPDH, LAMC1, LANCL3, LARS2, LASP1, LCAT, LDLRAP1, LENG9, LETM2, LGI2, LGI3, LGR5, LHCGR, LHPP, LIMS2, LINGO4, LIX1, LMO7, LPIN3, LRATD2, LRIG1, LRP1B, LRRC56, LRRC61, LUM, LUZP2, LXN, LY6G6D, LYPLAL1, MACIR, MAGT1, MAP3K2, MAPK12, MARCKSL1, MAST4, MATN4, MCEE, MDFI, ME1, MEGF11, MEX3A, MFAP3L, MFGE8, MICALL1, MIIP, MINAR1, MLEC, MLH3, MMRN2, MORN1, MPG, MPP3, MPZL3, MRPS9, MSMO1, MSN, MTMR4, MYBPC3, MYC, MYH3, MYH7B, MYO5C, MYT1, NACC2, NAT9, NECTIN3, NELL1, NEMP2, NGEF, NGFR, NHSL3, NIBAN2, NID1, NIPSNAP2, NLRP10, NOPCHAP1, NOS1, NPHP3, NPHS1, NPR1, NPSR1, NR0B2, NR1D1, NR1H3, NR3C1, NR4A1, NR4A2, NRAS, NRK, NUAK1, NUDT17, NUFIP2, ODF2, OMA1, OXCT1, P2RX4, P4HA1, P4HA2, PADI2, PAFAH1B3, PARP4, PATJ, PAXX, PCCA, PCDH17, PCDHAC2, PCK2, PDE3A, PDIA3, PDIA4, PDIA6, PEG10, PENK, PER1, PER2, PHEX, PHLDA1, PHYHD1, PIGA, PIGB, PIGO, PIGP, PINK1, PLA2G3, PLEKHA4, PLEKHO2, PLIN4, PLOD1, PLOD2, PLP1, PLPPR4, PLTP, PLXDC1, PLXNA3, PNPLA2, POLE, POLR2F, PORCN, PPARGC1B, PPL, PPP1R16B, PRDM9, PRELP, PREX1, PRICKLE1, PRKCG, PRLHR, PROKR2, PROX1, PRRG1, PRUNE2, PRXL2A, PTCH1, PTCH2, PTGDR2, PTGFRN, PTK2B, PTN, PTPN4, PTPRB, PTPRM, PTPRR, PTPRT, PTPRZ1, PTS, PYGO1, QDPR, RAB3B, RAD50, RAD9B, RASAL1, RASL11B, RBM15B, RCCD1, RDH10, RDH11, RFC2, RFT1, RGS7BP, RGS8, RHBDL3, RIF1, RING1, RIT2, RLBP1, RNF150, RNMT, ROBO1, ROBO2, ROGDI, RORC, RPL17, RREB1, RRP12, RSU1, RTTN, RYBP, RYR1, SBK1, SC5D, SCRG1, SEC61A1, SELENBP1, SELENOM, SEMA3D, SEMA4C, SEPTIN11, SERPINB1, SERPINE2, SERPING1, SERPINH1, SFXN4, SGK1, SH2D4B, SH3PXD2B, SH3YL1, SHANK2, SHISA6, SHISA9, SHROOM4, SIPA1L1, SIRT4, SLC13A5, SLC14A1, SLC16A9, SLC1A3, SLC20A2, SLC22A15, SLC27A1, SLC2A9, SLC35E2B, SLC39A13, SLC5A3, SLC5A5, SLC68A1, SLC6A13, SLC7A10, SLC8A3, SLC9A8, SLFN5, SMAD1, SMOX, SMYD2, SNN, SNX33, SORT1, SOST, SOX10, SOX13, SOX17, SPARC, SPATA13, SPRY2, SQLE, SSBP1, SSTR3, ST8SIA3, STC2, STEAP2, STIP1, STK17B, STK24, STK35, STMN1, STUM, SYNDIG1L, SYNJ2, SYNPO2, SYT12, SYTL1, SYVN1, TAC1, TAF1B, TAOK3, TATDN3, TBC1D32, TEAD2, TENM2, TENM3, TET3, TEX14, TEX36, TEX9, TGFB3, THY1, TIE1, TLCD4, TLE6, TMC7, TMED8, TMEM106C, TMEM143, TMEM177, TMEM178B, TMEM184B, TMEM229A, TMEM79, TMEM80, TMTC1, TMTC4, TNC, TNFAIP8, TNR, TOB2, TOGARAM2, TOP2A, TPCN2, TPPP3, TPRKB, TRAF1, TRANK1, TRIB2, TRIM62, TRIM72, TRIOBP, TRPC3, TRPT1, TSPAN18, TSPAN2, TST, TTC38, TTC4, TTC8, TTLL3, TTLL5, TUBA8, TUBB, TUBB2B, TXNDC5, TXNIP, TYMP, TYRO3, UBFD1, UCP2, UCP3, UGT8, UIMC1, UNC5B, UROS, USP31, USP35, USP54, UVSSA, VASH1, VCAN, VIM, VIPR2, VSNL1, WDR73, WIPF3, WSB1, WSCD1, WWP2, XBP1, XPO1, YWHAG, ZCCHC12, ZCCHC4, ZCCHC7, ZEB2, ZFAND1, ZGRF1, ZMYM1, ZNF169, ZNF329, ZNF398, ZNF414, ZNFX1
Column: Table_2.XLSX-DEG_location-Symbol; Table_1.XLSX-DEG_p0_05-Symbol
Caption: expressed genes (DEGs, Supplementary Table S1) were identified using Ingenuity Pathway Analysis (IPA, QIAgen; **Supplementary Tables S2**)  Click here for additional data file

Genes (42): ABCA1, APOD, AQP4, AQP6, ATP11B, ATP13A4, ATP2A2, ATP2A3, ATP6V0E1, ATP6V1B1, CNIH3, DOC2B, EXOC1, FABP7, GJA1, HEPH, LASP1, LDLRAP1, P4HA2, RFT1, RLBP1, SEC61A1, SFXN4, SLC13A5, SLC14A1, SLC1A3, SLC20A2, SLC22A15, SLC27A1, SLC2A9, SLC39A13, SLC5A3, SLC5A5, SLC6A13, SLC7A10, SLC8A3, SLC9A8, SYT12, SYVN1, UCP2, UCP3, XPO1
Column: Table_2.XLSX-transporter-Symbol
Caption: expressed genes (DEGs, Supplementary Table S1) were identified using Ingenuity Pathway Analysis (IPA, QIAgen; **Supplementary Tables S2**)  Click here for additional data file

Genes (13): DUSP7, LHPP, LPIN3, MTMR4, PLPPR4, PPP1R16B, PTPN4, PTPRB, PTPRM, PTPRR, PTPRT, PTPRZ1, SYNJ2
Column: Table_2.XLSX-phosphatase-Symbol
Caption: expressed genes (DEGs, Supplementary Table S1) were identified using Ingenuity Pathway Analysis (IPA, QIAgen; **Supplementary Tables S2**)  Click here for additional data file

Genes (36): AK1, AK4, AK5, ALPK2, BAIAP2, CAMKV, CDC7, CDKN1A, CHKA, COQ8A, DCLK3, DGKH, EPHA5, HK2, HUNK, ITPKA, MAP3K2, MAPK12, MAST4, MPP3, NRK, NUAK1, PCK2, PINK1, PRKCG, PTK2B, SBK1, SGK1, STK17B, STK24, STK35, TAOK3, TEX14, TIE1, TRIB2, TYRO3
Column: Table_2.XLSX-kinase-Symbol
Caption: expressed genes (DEGs, Supplementary Table S1) were identified using Ingenuity Pathway Analysis (IPA, QIAgen; **Supplementary Tables S2**)  Click here for additional data file

Genes (160): ABHD14B, ABHD3, ACACB, ACER2, ACOX3, ACSM5, ALDH1L2, ALKBH3, ASL, AZIN2, BBOX1, BPHL, CA2, CA7, CA8, CA9, CEMIP, CHTF18, CIMAP1B, CLYBL, CRYZ, CTPS2, CYB5B, CYP4F12, CYP4F8, CYP51A1, D2HGDH, DCLRE1A, DGCR8, DHX35, DIO2, DNASE1L1, DNMT3B, EBP, EDEM1, EDEM2, ELOVL2, ENDOD1, ENPP1, ENPP2, ERCC6L2, ETNPPL, FADS1, FADS2, FBXW11, FKBP4, FKBP5, FMO2, FTH1, GAL3ST3, GALNT10, GAPDHS, GATM, GBP5, GBP6, GFOD1, GGACT, GMPPA, GNA12, GNB4, GNG12, GNG3, GNG7, GPCPD1, GPX3, GSS, GSTM5, HACL2, HDC, HEMK1, HINT2, HMGCS1, HMGCS2, HOGA1, HPGD, HS6ST3, HSP90AA1, HSP90AB1, HSPA5, HSPA8, HSPD1, HSPG2, IDI1, IDUA, IPCEF1, IVD, KLHL21, L3HYPDH, LARS2, LCAT, LMO7, LYPLAL1, MAGT1, MCEE, ME1, MPG, MSMO1, MYH3, NLRP10, NOS1, NPR1, NRAS, OXCT1, P4HA1, PADI2, PAFAH1B3, PARP4, PCCA, PDE3A, PDIA4, PDIA6, PIGA, PIGB, PIGO, PIGP, PLA2G3, PLOD1, PLOD2, PLTP, PNPLA2, POLE, POLR2F, PORCN, PRDM9, PTS, QDPR, RAB3B, RAD50, RASL11B, RDH10, RDH11, RFC2, RGS8, RIT2, RNMT, SC5D, SIRT4, SLFN5, SMOX, SMYD2, SQLE, ST8SIA3, STEAP2, SYTL1, TET3, TMTC1, TMTC4, TOP2A, TRIM62, TRIM72, TRPT1, TST, TTLL3, TTLL5, TUBA8, TXNDC5, UGT8, UROS, WWP2, ZCCHC4
Column: Table_2.XLSX-Enzymes-Symbol
Caption: expressed genes (DEGs, Supplementary Table S1) were identified using Ingenuity Pathway Analysis (IPA, QIAgen; **Supplementary Tables S2**)  Click here for additional data file

Genes (7): BMP8A, CCL21, CD70, CMTM5, CXCL12, FLT3LG, IL33
Column: Table_2.XLSX-cytokine-Symbol
Caption: expressed genes (DEGs, Supplementary Table S1) were identified using Ingenuity Pathway Analysis (IPA, QIAgen; **Supplementary Tables S2**)  Click here for additional data file

Genes (133): ACAP3, ACTBL2, ALKBH3, ALPK2, ANAPC5, ANGEL2, ANKZF1, ATOH8, ATRAID, BCL6, BCL7C, CA9, CACYBP, CARF, CBX5, CCDC62, CDC20, CDC7, CDKN1A, CELF4, CHTF18, CIB1, CIRBP, CREB3L1, CRYAB, DCLRE1A, DDB2, DDIT3, DGCR8, DNAJA1, DNAJA4, DNMT3B, E2F1, EGR1, EGR4, ELK4, ERCC6L2, ESRRB, ETS1, FAAP20, FAM107A, FHOD3, FKBP4, FKBP5, FOS, FOSB, FOSL2, GLI1, GNL1, H1-0, H2BC5, HAUS1, HDAC10, HEMK1, HINFP, HIVEP2, HJURP, HOPX, HR, INCA1, INVS, IRF2BP2, IZUMO4, KASH5, KLF10, KLF6, KPNA2, LPIN3, MFAP3L, MLH3, MPG, MYC, MYT1, NACC2, NR0B2, NR1D1, NR1H3, NR3C1, NR4A1, NR4A2, NUAK1, PEG10, PER1, PER2, POLE, POLR2F, PPARGC1B, PRDM9, PRICKLE1, PROX1, PYGO1, RAD50, RAD9B, RBM15B, RDH10, RFC2, RIF1, RING1, RNMT, ROGDI, RORC, RREB1, RRP12, RYBP, SEPTIN11, SLFN5, SMAD1, SOX10, SOX13, SOX17, STK17B, TAF1B, TEAD2, TET3, TLE6, TOB2, TOP2A, TRANK1, TRIOBP, TTC4, UIMC1, USP31, UVSSA, XBP1, XPO1, ZCCHC12, ZCCHC4, ZCCHC7, ZEB2, ZNF169, ZNF398, ZNF414, ZNFX1
Column: Table_2.XLSX-Nucleus-Symbol
Caption: expressed genes (DEGs, Supplementary Table S1) were identified using Ingenuity Pathway Analysis (IPA, QIAgen; **Supplementary Tables S2**)  Click here for additional data file

Genes (274): ABHD14B, ABHD4, ABLIM3, ACACB, ACER2, ACOX3, ACTG1, AGO3, AK1, AK4, AK5, ALDH1L2, ALS2CL, AP4E1, APAF1, AQP6, ARAP2, ARHGAP31, ARHGEF40, ASL, ATP13A4, ATP2A2, ATP2A3, ATP6V0E1, ATP6V1B1, AZIN2, BAG3, BBOX1, BBS2, BFSP2, BHLHA9, BNIPL, BPHL, C2CD5, CA2, CA7, CA8, CALR, CANX, CC2D2A, CCDC28B, CCDC3, CCDC92, CEMIP, CFAP100, CHD9, CHKA, CIAPIN1, CLYBL, CNN3, COQ10B, COQ8A, COTL1, CPNE4, CRYZ, CTPS2, CTTNBP2, CYB5B, CYP4F12, CYP4F8, CYP51A1, CYS1, CYTH1, D2HGDH, DACT1, DAP, DCLK3, DERL3, DGKH, DIO2, DNAJC19, DNAJC3, DNASE1L1, DOC2B, DOCK1, DOCK10, DUSP7, EBP, EDEM1, EDEM2, ELOVL2, EPS15, ERRFI1, ETFRF1, ETNPPL, EXOC1, FABP7, FBXW11, FMO2, FRAT1, FTH1, GAL3ST3, GALNT10, GAPDHS, GAREM2, GASK1B, GATD1, GATM, GBP6, GFM2, GGACT, GIMAP6, GMPPA, GPCPD1, GSAP, GSS, GSTM5, GUF1, HACL2, HAUS4, HDC, HINT2, HK2, HMGCS1, HMGCS2, HOGA1, HPGD, HSP90AA1, HSP90AB1, HSP90B1, HSPA4L, HSPA5, HSPA8, HSPD1, HSPH1, HUNK, HYOU1, IDI1, IDUA, IPCEF1, ITPKA, ITPR1, IVD, KIAA1217, KIZ, KLHL21, KLHL4, KXD1, LARS2, LASP1, LDLRAP1, LHPP, LIMS2, LMO7, LXN, LYPLAL1, MACIR, MAP3K2, MAPK12, MARCKSL1, MCEE, MDFI, ME1, MEX3A, MICALL1, MRPS9, MSMO1, MTMR4, MYBPC3, MYH3, MYO5C, NGEF, NIBAN2, NOS1, NUDT17, NUFIP2, ODF2, OMA1, OXCT1, P4HA1, P4HA2, PADI2, PAFAH1B3, PARP4, PAXX, PCCA, PCK2, PDE3A, PDIA3, PDIA4, PDIA6, PHEX, PHLDA1, PIGA, PIGB, PIGO, PIGP, PINK1, PLEKHA4, PLEKHO2, PLIN4, PLOD1, PLOD2, PNPLA2, PORCN, PPL, PREX1, PRKCG, PRUNE2, PTK2B, PTPN4, PTS, QDPR, RAB3B, RASAL1, RDH11, RFT1, RGS7BP, RGS8, RLBP1, RPL17, RSU1, RTTN, RYR1, SC5D, SEC61A1, SELENBP1, SELENOM, SERPINB1, SFXN4, SGK1, SH3PXD2B, SIPA1L1, SIRT4, SLC39A13, SLC9A8, SMOX, SMYD2, SNX33, SQLE, SSBP1, ST8SIA3, STIP1, STK24, STK35, STMN1, SYNDIG1L, SYNJ2, SYNPO2, SYTL1, SYVN1, TAOK3, TATDN3, TMEM143, TMEM177, TMEM79, TMTC1, TMTC4, TNFAIP8, TPCN2, TPPP3, TPRKB, TRAF1, TRIM62, TRIM72, TST, TTC38, TTC8, TTLL5, TUBA8, TUBB, TUBB2B, TXNDC5, TXNIP, UCP2, UCP3, UGT8, UROS, VIM, VSNL1, WSB1, WWP2, YWHAG, ZFAND1
Column: Table_2.XLSX-Cytoplasm-Symbol
Caption: expressed genes (DEGs, Supplementary Table S1) were identified using Ingenuity Pathway Analysis (IPA, QIAgen; **Supplementary Tables S2**)  Click here for additional data file

Genes (95): ADAMTS1, ADAMTS20, ADAMTS6, ADAMTSL2, AGT, ANGEL1, ANGPTL4, APOD, ASPN, BMP8A, C2CD4C, CCK, CCL21, CD70, CDC42EP1, CFP, CHID1, CNIH2, COL11A2, COL16A1, COL18A1, COL5A3, COL6A3, COL9A2, COL9A3, COMMD3, CPNE9, CSPG5, CXCL12, DPP10, DSPP, EDN3, EFCAB7, ELN, EMCN, EMID1, EMILIN3, ENDOD1, FBLN5, FGF1, FGF11, FGF7, FLT3LG, GDF11, GPX3, HAPLN2, HBEGF, HSPG2, IGFBP3, IGFBP5, IL18BP, IL33, ITIH3, KAZALD1, KITLG, KLHL34, KLHL5, KLK6, LAMC1, LCAT, LGI2, LGI3, LRIG1, LUM, LY6G6D, MATN4, MFGE8, MMRN2, NELL1, NID1, NPHP3, PENK, PLA2G3, PLTP, PRELP, PRXL2A, PTN, SCRG1, SEMA3D, SERPINE2, SERPING1, SERPINH1, SOST, SPARC, STC2, TAC1, TGFB3, TNC, TSPAN2, TTLL3, TYMP, USP35, VASH1, VCAN, WDR73
Column: Table_2.XLSX-ECS-Symbol
Caption: expressed genes (DEGs, Supplementary Table S1) were identified using Ingenuity Pathway Analysis (IPA, QIAgen; **Supplementary Tables S2**)  Click here for additional data file

Genes (170): ABCA1, ABHD3, ACKR3, ADGRB2, ADGRL1, ADRA1A, AMER2, AMIGO2, AMOT, AQP4, ATP11B, BAIAP2, BTBD17, CACNA1E, CACNA1I, CACNA1S, CACNG5, CADM1, CADM4, CAMKV, CAV1, CCKBR, CDH13, CDH3, CLIC4, CLSTN3, CNIH3, CROCC, CRTAM, CSMD1, CTNNA3, DAG1, DMD, DRP2, DYSF, EDNRB, EMP2, ENPP1, ENPP2, EPB41L2, EPHA5, EPS8, ERLIN1, F3, FADS1, FADS2, FZD1, GABRA2, GABRA4, GBP5, GJA1, GLRA2, GNA12, GNB4, GNG12, GNG3, GNG7, GPR101, GPR17, GPR26, GPR37, GPR37L1, GPR4, GPR63, GRIA1, GRIA4, GRID2, GRIN2A, GRIN2B, HCN1, HCN2, HEPH, HHIP, IGDCC4, IGSF9B, IL20RB, INSYN2A, ITGA6, ITGAM, ITGB3, ITGB8, ITM2A, JAM2, JAML, JCAD, KCNA6, KCNB1, KCNB2, KCNE5, KCNJ16, KCTD12, KIAA1549, LGR5, LHCGR, LRATD2, LRP1B, MAGT1, MINAR1, MLEC, MPP3, MSN, NECTIN3, NGFR, NIPSNAP2, NPHS1, NPR1, NPSR1, NRAS, P2RX4, PATJ, PCDH17, PCDHAC2, PLP1, PLPPR4, PLXDC1, PLXNA3, PPP1R16B, PRLHR, PROKR2, PRRG1, PTCH1, PTCH2, PTGDR2, PTGFRN, PTPRB, PTPRM, PTPRR, PTPRT, PTPRZ1, RASL11B, RHBDL3, RIT2, ROBO1, ROBO2, SEMA4C, SH3YL1, SHANK2, SHISA6, SHISA9, SHROOM4, SLC13A5, SLC14A1, SLC1A3, SLC20A2, SLC27A1, SLC2A9, SLC5A3, SLC5A5, SLC6A13, SLC7A10, SLC8A3, SNN, SORT1, SPATA13, SPRY2, SSTR3, STEAP2, SYT12, TENM2, TENM3, TEX14, THY1, TIE1, TNR, TRIB2, TRPC3, TYRO3, UNC5B, VIPR2, WIPF3
Column: Table_2.XLSX-Plasma_membrane-Symbol
Caption: expressed genes (DEGs, Supplementary Table S1) were identified using Ingenuity Pathway Analysis (IPA, QIAgen; **Supplementary Tables S2**)  Click here for additional data file

Paper: PMC10244750
